Paper: PMC8931148
Source: Rummagene, which extracts columns of genes from supplementary tables. Genes are given as human symbols even where the study used another organism, and not in the table's order.

Column: 41467_2022_29089_MOESM4_ESM.xlsx-Supplementary_Fig_3-Supplementary_Fig_3
Genes (8): ABCA1 ANAPC15 CDKN2A DNMT1 EMX1 FANCF RUNX1 TNFSF11
